Paper: PMC6507844
Gene lists read by software from the paper's tables and supplementary files (Rummagene). Names were converted to human gene symbols, whatever the organism studied; row order is not kept.

Column: bmb-52-250.nxml--PD_gene_locus
Genes (10): ATP13A2, DNAJC6, GIGYF2, LRRK2, PARK7, PLA2G6, RAB29, SNCA, SYNJ1, VPS35
